Paper: PMC9478752
Source: Rummagene, which extracts columns of genes from supplementary tables. Genes are given as human symbols even where the study used another organism, and not in the table's order.

Column: Table3.DOCX-0-Supplementary_table_3_Hazard_ratio_was_derived_after_adjusted_with_age_sex_ICI_regime_and_TMB
Caption: Click here for additional data file
Genes (8): BAP1 PTPRT KMT2D ROS1 CARD11 TERT PTPRD IGF1R
